Paper: PMC12703361
Gene lists read by software from the paper's tables and supplementary files (Rummagene). Names were converted to human gene symbols, whatever the organism studied; row order is not kept.

Column: ccr-25-1098_supplementary_tables_s1-s10_suppts1-ts10.docx-2-Gene
Genes (31): AHNAK, ATG2A, CSMD3, DNAH1, DNAH11, DOCK6, DPP6, EIF4G3, FLT4, HMCN1, KLF2, LAMA2, LRP1B, MROH2B, MUC12, MUC16, MUC19, NBPF14, NBPF9, PCDH15, PIK3CA, PLEC, RYR1, SDK2, SYNE1, TBCB, TF, TP53, TRPM4, TTN, VPS13C

Column: ccr-25-1098_supplementary_tables_s1-s10_suppts1-ts10.docx-11-38_elements_included_exclusively_in_NR_LE
Genes (103): ADAM12, ADAMTSL2, AEBP1, ANTXR1, ASPN, ATP10A, AXL, BGN, BNC2, BTBD19, C11orf96, C1QTNF5, C1R, C1S, C1orf54, C3orf80, CALD1, CCDC102B, CCDC80, CCL11, CHRD, CILP, CNN1, CNRIP1, COL10A1, COL14A1, COL1A1, COL4A2, COL5A1, COL6A2, CREB3L1, CTHRC1, CTSK, DACT3, DCHS1, DCN, EGFL6, EMILIN1, F2R, F2RL3, FERMT2, FILIP1L, FOXS1, FPR3, GLIS1, GPM6B, GREM1, HTRA1, IGFBP7, ISLR, ITGA11, ITGBL1, JAM3, LOX, MMP11, MMP16, MMP23B, MSRB3, MYL9, NEGR1, NNMT, NUAK1, OLFML3, OMD, P3H4, P4HA3, PCOLCE, PDE7B, PDGFRA, PKD2, PLA2G5, PLAU, PLPP4, PMP22, PPEF1, PRICKLE2, PRKG1, PRND, PTGDR, RARRES2, RASGRF2, RCN3, SERPING1, SHOX2, SLC24A2, SNAI2, SPARC, SPON1, TAGLN, TBXA2R, TCEAL7, TGFB1I1, TGFB3, THBS4, THY1, TIMP3, TMEM119, TMEM158, TNFSF4, TSPAN2, ZEB1, ZEB2, ZNF469

Column: ccr-25-1098_supplementary_tables_s1-s10_suppts1-ts10.docx-16-MYCV1
Genes (100): ABCE1, APEX1, BUB3, CBX3, CCNA2, CCT2, CDC45, CDK2, CLNS1A, CNBP, CTPS1, CUL1, CYC1, DDX21, DEK, DHX15, EEF1B2, EIF2S2, EIF3B, EIF4G2, ETF1, FBL, GLO1, GNL3, GOT2, GSPT1, HDGF, HNRNPA1, HNRNPA2B1, HNRNPA3, HNRNPD, HNRNPR, HNRNPU, HSPE1, IMPDH2, KARS1, KPNB1, LDHA, LSM2, LSM7, MAD2L1, MCM2, MCM4, MCM5, MCM7, MRPL23, MYC, NAP1L1, NCBP1, NDUFAB1, NHP2, NOLC1, NOP16, NOP56, NPM1, ODC1, PA2G4, PABPC1, PCBP1, PPIA, PRPF31, PRPS2, PSMD1, RAN, RANBP1, RNPS1, RPL18, RPL22, RPL34, RPL6, RPLP0, RPS10, RPS2, RPS3, RPS5, RPS6, RRM1, SERBP1, SET, SF3A1, SF3B3, SNRPA, SNRPA1, SNRPB2, SNRPD1, SNRPD3, SRSF1, SRSF3, SRSF7, STARD7, SYNCRIP, TARDBP, TFDP1, TRIM28, TUFM, U2AF1, VDAC1, VDAC3, XRCC6, YWHAQ

Column: ccr-25-1098_supplementary_tables_s1-s10_suppts1-ts10.docx-16-E2F
Genes (79): AK2, ASF1B, ATAD2, BRCA1, BRCA2, BUB1B, CBX5, CDC25B, CDK1, CDKN1B, CENPM, CKS1B, CTPS1, DCK, DCTPP1, DDX39A, DNMT1, EED, ESPL1, EXOSC8, FASTKD4, GINS1, GINS4, HELLS, HMGB2, HNRNPD, ILF3, IPO7, KIF18B, KIF22, KIF2C, LIG1, LMNB1, LUC7L3, MAD2L1, MCM2, MCM4, MCM5, MCM7, MLH1, MTHFD2, MYBL2, MYC, NASP, NBN, NOLC1, NUDT21, NUP107, NUP153, NUP205, PDS5B, PLK1, PNN, POLD1, POLD3, POLE, PRIM2, PRKDC, RAD21, RFC3, RNASEH2A, RPA2, RRM2, SHMT1, SMC1A, SMC6, SPC24, SRSF1, SSRP1, SYNCRIP, TACC3, TCF19, TIPIN, TK1, TMPO, TP53, UNG, WEE1, XRCC6

Column: ccr-25-1098_supplementary_tables_s1-s10_suppts1-ts10.docx-16-G2M
Genes (82): ATF5, AURKA, AURKB, BCL3, BIRC5, BRCA2, CCND1, CCNF, CDC25B, CDC45, CDC6, CDK1, CDKN1B, CHAF1A, CKS1B, CUL1, CUL4A, DDX39A, DMD, DR1, DTYMK, ESPL1, EWSR1, FANCC, FBXO5, H2AZ2, HIRA, HMGN2, HNRNPD, ILF3, INCENP, KIF22, KMT5A, KPNB1, LMNB1, MAD2L1, MARCKS, MCM2, MCM5, MT2A, MYBL2, MYC, NASP, NOLC1, NUCLEOLIN, NUP50, NUP98, NUSAP1, ODC1, ODF2, PDS5B, PLK1, PML, POLE, PRC1, PRIM2, PRMT5, PRP4K, RAD21, RAD54L, RBL1, RPA2, SFPQ, SLC7A1, SMC1A, SNRPD1, SQLE, SRSF1, SRSF10, STAG1, STMN1, SYNCRIP, TACC3, TFDP1, TLE3, TMPO, TNPO2, TPX2, UBE2C, UBE2S, UPF1, YTHDC1
